Source: Rummagene, which extracts columns of genes from supplementary tables. Genes are given as human symbols even where the study used another organism, and not in the table's order.

Genes (9): MAB21L3 DIO2 RLN2 F5 C2 F2 PLEKHM1 ARHGEF15 C5
Column: NIHMS1528613-supplement-suo_tab4.xlsx-Fig_2d-Unnamed_10; NIHMS1528613-supplement-suo_tab4.xlsx-Fig_2e-Unnamed_10; NIHMS1528613-supplement-suo_tab4.xlsx-Fig_3c-Unnamed_10
Caption: state analysis of the direct binding. See Figure S8 for raw sensorogram data. See **Table S4**

Genes (14): F5 PLEKHM1 C6 RLN2 F2 HMX1 C5 DIO2 C2 ATP5PF ACKR2 ARHGEF15 MAB21L3 TWF1
Column: NIHMS1528613-supplement-suo_tab4.xlsx-Fig_4b-Unnamed_10
Caption: state analysis of the direct binding. See Figure S8 for raw sensorogram data. See **Table S4**

Genes (9): C2 F8 SEMA4D UBA7 RLN2 PLEKHM1 DIO2 F2 NDUFA2
Column: NIHMS1528613-supplement-suo_tab4.xlsx-Fig_4i-Unnamed_10
Caption: state analysis of the direct binding. See Figure S8 for raw sensorogram data. See **Table S4**

Paper: PMC6668613
